Gene lists read by software from the paper's tables and supplementary files (Rummagene). Names were converted to human gene symbols, whatever the organism studied; row order is not kept.

Genes (12): LSP1, PGK1, C4BPA, YWHAZ, S100A8, APOA1, C3, SELP, AHSG, S100A9, CA1, SNCA
Column: 12953_2023_Article_224.nxml--Gene_Name
Caption: The proteomic analysis by TMT-SPS-MS**3**  DEPs reported for the first time in PBMC from patients with MDD and with an abundance ratio ≥ 2AHSGCA1AGP2 (ORM2)YWHAZAGP1 (ORM1)C4BPALSP1SNCAS100A8S100A9CAVIN2 (SDPR)APOA1SELPPGK1C3

Genes (233): LMNB1, F13A1, SFPQ, CANX, MYH9, H4C1, THBS1, A1BG, FGB, PDLIM1, MPO, LCP1, ANXA11, HLA-C, CA2, HRG, ITGA2B, LTF, VIM, H3-3B, RAP1B, GP9, TLN1, CAPG, SELP, CFH, LASP1, NAP1L1, FERMT3, CSRP1, NHERF1, HNRNPA2B1, SLC2A3, ANXA6, FGA, HBA1, SUB1, HSPA1B, EWSR1, SRSF1, PEBP1, ITGB1, HSPB1, HNRNPA1, CD36, TUBB4B, TPM4, NPM1, BIN2, PPIB, PPBP, VWF, ITGB3, LGALS1, ENO1, CAPZA1, NSFL1C, HLA-A, RTN4, PKM, ALDOA, HNRNPK, RBMX, ORM2, CD14, YWHAZ, AHNAK, CTSG, PECAM1, TKT, PPIF, PGK1, CLU, TTR, C4BPA, TF, HNRNPH1, MSN, GP5, SOD2, AHSG, EIF5A, FGG, HSP90B1, LIMS4, CP, TUBA4A, F5, CTTN, SERPINC1, MYL12A, VDAC2, TMPO, SRC, PRDX6, PRDX1, HPX, HSPD1, GAPDH, SERPING1, ATP5F1B, VDAC1, PDIA3, CIRBP, HBB, LDHA, FHL1, TUBA1A, SRSF7, LSP1, HP1BP3, HNRNPA3, TPI1, PRKCSH, ACTA2, F2, HNRNPC, VCP, S100A9, PPIA, GC, RPS27A, HCLS1, PTPN6, PFN1, SOD1, LMNB2, ACTR3, GDI2, PLEK, RSU1, P4HB, CRKL, TUBB1, MYL6, DBNL, H1-10, EEF1A1, ALB, HNRNPAB, CALR, ACTN1, MDH2, CLIC1, HNRNPDL, MPIG6B, RAB10, ITIH4, FUS, CA1, C3, RAD23B, NUCLEOLIN, ARHGDIB, TUBB, PCBP1, GP1BB, CAT, VCL, NEXN, WDR1, ITGB2, MMRN1, TGFB1, SNCA, GP1BA, CAPN1, ITIH1, ETFA, SPARC, APOA1, HP, KNG1, HSP90AA1, ILF3, ORM1, SERPINA3, ZYX, PON1, IDH2, H1-3, RAB27B, CNN2, GSN, S100A8, HSPA5, FLNA, LDHB, ARPC2, A2M, GNB1, DDX5, TPM3, STOM, FYB1, LYZ, KHSRP, S100A4, CD44, HNRNPA0, VTN, PTBP1, ACTB, TPP1, VDAC3, HNRNPU, TAGLN2, RPS8, ILK, H1-5, CORO1A, PF4, H2BC15, HNRNPD, CALD1, GP6, ARPC1B, ANXA2, VASP, LTBP1, HNRNPM, C4A, PSMA6, PDIA6, PARVB, CDC42, UBQLN1, SERPINA1, ANXA1, ITGA6, CAP1, HSPA8, NID1
Column: 12953_2023_224_MOESM1_ESM.xlsx-Proteins-name
Caption: 247 proteins in MDD patients (-/ + SSRIs) compared to healthy volunteers (Supplementary Table **1**)  Additional file 1: Supplementary Table 1

Paper: PMC10694904
